Source: Rummagene, which extracts columns of genes from supplementary tables. Genes are given as human symbols even where the study used another organism, and not in the table's order.

Genes (630): A2M, ABCA8, ABL2, ACP1, ACP3, ACTA2, ACTG2, ACTN1, ACTN4, ADAMTS1, ADIRF, AEBP1, AGR2, AGT, AHNAK, AKAP12, ALDOA, ANAPC11, ANGPT2, ANTXR1, ANXA1, ANXA2, ANXA5, APOC1, APOD, APP, AQP1, AR, ARID5B, ARL2, ASPN, ATP1B1, ATP5F1B, ATP5F1D, ATP5F1E, ATP5MC1, ATP5MC2, ATP5MC3, ATP5ME, ATP5MF, ATP5MG, ATP5MJ, ATP5MK, ATP5PF, ATP5PO, AXL, BAALC, BAG3, BEX2, BEX3, BGN, BHLHE40, BIRC3, BST2, BTG1, C11orf96, C12orf57, C19orf81, C1R, C1S, C3, C6orf15, C7, CALD1, CALU, CAMK2N1, CAV1, CAVIN1, CAVIN3, CBX3, CCDC167, CCDC80, CCL2, CCL4, CCL4L2, CCL5, CCN1, CCN2, CCNG2, CCT3, CD151, CD2, CD24, CD248, CD3D, CD3E, CD44, CD59, CD63, CD7, CD81, CD99, CDH11, CDKN2A, CEBPD, CERCAM, CFD, CFH, CISD3, CKB, CLDN3, CLDN4, CLDN5, CLDN7, CLEC11A, CLIC4, CLU, CNN1, CNN3, COL10A1, COL12A1, COL14A1, COL15A1, COL16A1, COL18A1, COL1A1, COL1A2, COL3A1, COL4A1, COL4A2, COL5A1, COL5A2, COL6A1, COL6A2, COL6A3, COL8A1, COMP, COPZ2, CORO1A, COX20, COX6A1, COX6C, COX7A1, COXFA4L2, CPA3, CPQ, CRIP2, CRISPLD2, CRTAP, CRYAB, CSRP1, CSRP2, CST1, CST2, CST3, CST7, CTHRC1, CTSC, CTSK, CUTA, CXADR, CXCL12, CXCL14, CXCL2, CXCR4, CYB5R3, CYBRD1, CYGB, CYP1B1, DAB2, DCN, DCXR, DDR2, DEPP1, DIO2, DKK3, DLX5, DNAJB1, DNAJB4, DNAJC15, DPT, DSTN, DUS1L, DUSP1, DUSP2, DUSP4, ECM1, ECRG4, EEF1A2, EEF2, EFEMP1, EFEMP2, EGR1, EGR4, EHD2, EID1, ELF3, ELN, ELOB, ELOC, EMILIN1, EMP1, EMP3, ENG, ENSA, EPAS1, EPB41L2, EPCAM, ESAM, ESD, ESM1, EZR, F2R, FABP5, FAM110B, FAP, FBLN1, FBLN2, FBLN5, FBN1, FGF7, FGFR1, FHL1, FHL2, FHL3, FIBIN, FILIP1L, FLNA, FMOD, FN1, FOLH1, FOS, FOSB, FOXA1, FOXS1, FRZB, FSTL1, FXYD1, FXYD3, FXYD6, GADD45B, GADD45G, GAS6, GDF15, GEM, GGT5, GJA4, GNAI2, GNG11, GPM6A, GPR183, GPX1, GPX3, GPX8, GSN, GTF2H5, GYPC, H1-2, H2AC25, H2AC6, H2AZ2, H3-3A, H4C3, HCFC1R1, HCST, HEBP2, HES4, HINT1, HLA-DQA1, HLA-DQB1, HLA-DRA, HLA-DRB1, HLA-DRB5, HMGA1, HMGB2, HMGB3, HMGN1, HOPX, HOXB13, HPGDS, HPN, HSPA1A, HSPA1B, HSPA6, HSPB1, HSPB6, HSPG2, HTRA1, HTRA3, ICAM1, ID2, ID4, IDH2, IER3, IFI16, IFI27, IFI27L2, IFITM2, IFITM3, IGF1, IGFBP3, IGFBP4, IGFBP5, IGFBP6, IGFBP7, IL1B, IL32, IL6, IL6ST, IL7R, ILK, INAFM1, INHBA, ISG20, ISLR, ITGA1, ITGB1, ITGBL1, ITM2B, JPT1, JUNB, KANK2, KLK1, KLK2, KLK3, KRT18, KRT19, KRT8, KRTCAP3, LAGE3, LAMA4, LAMB2, LAPTM4A, LGALS1, LGALS3, LGALS3BP, LHFPL6, LIMA1, LMNA, LPP, LRP1, LRRC32, LSM4, LSM5, LSM7, LTB, LTBP1, LTBP2, LTBP4, LUM, LXN, MAGED2, MAL2, MARCKSL1, MCAM, MESP1, MFAP2, MFAP4, MFAP5, MFGE8, MGP, MGST3, MMP11, MMP14, MMP2, MMP23B, MMP7, MORF4L1, MPC2, MRC2, MRPL12, MS4A2, MSC, MSN, MT1E, MT1M, MT2A, MXRA5, MXRA7, MXRA8, MYH11, MYH9, MYL12A, MYL12B, MYL6, MYL9, MYLK, MYO6, MZT2A, MZT2B, NAXE, NBL1, NDUFAF8, NDUFV3, NEXN, NFE2L2, NFIA, NFKBIA, NHERF2, NKG7, NKX3-1, NNMT, NOP53, NOTCH3, NR2F1, NR2F2, NR4A1, OAF, OCIAD2, ODC1, OGN, OLFML2B, OLFML3, PABPC1, PAFAH1B3, PALLD, PAPSS1, PARP1, PCBD1, PCCA, PCOLCE, PCOLCE2, PCSK1N, PDGFRB, PDLIM1, PDLIM2, PDLIM3, PDLIM4, PDLIM5, PDLIM7, PECAM1, PEG10, PERP, PHF6, PHLDA1, PHLDA3, PHLDB1, PKIG, PLAC9, PLPP2, PLPP3, PLS3, PLTP, PLVAP, PLXDC1, PLXDC2, PMP22, PODN, POSTN, PPA1, PPIC, PPP1R14A, PPP1R14B, PPP1R1B, PPP3CA, PRAC1, PRDX2, PRELP, PROCR, PRRX1, PRSS23, PTGDS, PTN, PTPRC, RAB25, RAB31, RAB34, RAB4A, RABAC1, RACK1, RAMP2, RAN, RARRES1, RARRES2, RBP1, RBP4, RCN3, REX1BD, RGS3, RGS5, RHOA, RHOC, RND3, RORB, RPL12, RPL22L1, RPL28, RPL30, RPL31, RPL36, RPL36A, RPL39, RPL41, RPLP0, RPN2, RPS10, RPS15, RPS17, RPS18, RPS19, RPS2, RPS21, RPS26, RPS27L, RPS3, RPS4X, RPS5, RPS7, RPSA, RRAD, RRAS, RRBP1, RTL8C, S100A11, S100A13, S100A4, S100A6, SDC2, SEC11C, SELENOF, SELENOH, SELENOK, SELENOM, SELENOW, SEPTIN11, SEPTIN7, SERPINE1, SERPINE2, SERPINF1, SERPING1, SERPINH1, SERTAD1, SEZ6L2, SFN, SFRP1, SFRP2, SFRP4, SH3BGRL, SLC25A39, SLC38A11, SMIM22, SMIM3, SMS, SNRPD1, SNRPE, SNRPF, SOD3, SORBS3, SOX4, SPARC, SPARCL1, SPATS2L, SPDEF, SPHK1, SPINT2, SPTBN1, SQSTM1, SRSF7, SRSF9, SSPN, SSR4, STMN1, STMP1, STOM, SULF1, SYNGR2, SYNPO, SYNPO2, TACSTD2, TAGLN, TAGLN2, TAX1BP3, TBX3, TCEAL9, TCF21, TCF4, TCIM, TFF3, TFPI, TGFB1, TGFB1I1, TGFBI, TGM2, THBS1, THBS2, THBS4, THY1, TIMM13, TIMP1, TIMP2, TIMP3, TLN1, TM7SF2, TMEFF2, TMEM119, TMEM134, TMEM176B, TMEM204, TMEM238, TMPRSS2, TNFRSF12A, TNS1, TNXB, TPD52, TPD52L1, TPM1, TPM2, TPM4, TPSAB1, TPSB2, TPT1, TRIR, TSC22D1, TSHZ2, TSPAN1, TSPAN13, TSPAN4, TSPAN8, TSTD1, TUBA1A, TUBA4A, TUBB2B, TUBB6, UACA, UBE2M, UBE2S, UQCR10, UQCR11, VAMP5, VAMP8, VCAN, VIM, VWF, WFDC2, WWTR1, YBX3, YIPF6, ZBTB20, ZEB1, ZG16B
Column: aging-16-205599-s003.xlsx-Active_Metabolism_degs-gene

Genes (1970): A4GALT, AADAT, ABCC4, ABCG1, ABCG2, ABHD11, ABHD17C, ABHD2, ABHD6, ABLIM1, ABO, ACAA2, ACACA, ACACB, ACE, ACKR3, ACLY, ACOX2, ACSF2, ACSL4, ACSM1, ACSS1, ACSS3, ACTA1, ACTA2, ACTC1, ACTG2, ACTN1, ACTN2, ADA2, ADAM2, ADAMTS5, ADAMTSL3, ADCY5, ADD3, ADGRA2, ADGRG6, ADGRL2, ADM2, ADPRHL1, ADRA1A, ADRA1D, ADRA2A, ADRB1, ADRB2, AFAP1L2, AGR3, AHNAK2, AHR, AIFM2, AJUBA, AK5, AKAP12, AKAP19, AKR1B1, ALAD, ALCAM, ALDH1A1, ALDH1A2, ALDH1A3, ALDH1L2, ALDH2, ALDH3B2, ALDOC, ALOX15, AMACR, AMIGO2, AMOT, AMOTL2, AMT, ANGPT1, ANGPTL1, ANGPTL2, ANGPTL4, ANKRD34B, ANKRD35, ANKRD65, ANKZF1, ANO1, ANO4, ANO5, ANO6, ANO7, ANP32E, ANTXR1, ANTXR2, ANXA1, ANXA13, ANXA2, ANXA6, AOC1, AOC3, AOPEP, AOX1, APBA2, APBB1, APCDD1, APLN, APOBEC3C, APOBEC3D, APOBEC3F, APOBEC3G, APOC1, APOD, APOE, APOF, APOL1, APRT, AQP2, AQP5, ARFGEF3, ARFIP2, ARHGAP10, ARHGAP20, ARHGAP23, ARHGDIG, ARHGEF17, ARHGEF19, ARHGEF25, ARHGEF26, ARHGEF38, ARHGEF40, ARL4C, ARL4D, ARMCX1, ARMCX2, ARSJ, ARVCF, ASB2, ASCL2, ASF1B, ASPA, ASPH, ASPHD1, ASPN, ASS1, ATAD3A, ATAD3C, ATCAY, ATF3, ATF5, ATOH8, ATP1A2, ATP1B1, ATP2A3, ATP2B4, ATP6V0E2, ATP6V1G1, ATP8A2, ATRNL1, AVPI1, AXL, B3GALT2, B3GALT6, B3GAT1, B3GAT3, B3GNT3, B3GNT6, B3GNT8, B3GNT9, B4GALNT4, BAIAP2, BAIAP2L1, BAIAP2L2, BAIAP3, BATF, BBS4, BBX, BCAM, BCAR3, BCAT2, BCHE, BCL2, BDH1, BDH2, BEND4, BEND5, BEX1, BGN, BHLHA15, BHMT2, BICD1, BICDL1, BIK, BIRC5, BMERB1, BMP4, BMP5, BMP7, BMPR1B, BNIP3L, BNIPL, BOP1, BST2, BTG2, BTG3, BYSL, C12orf75, C14orf132, C16orf89, C19orf18, C19orf33, C19orf81, C1QL1, C1QTNF1, C1orf116, C1orf54, C22orf23, C2orf72, C3orf70, C4A, C4B, C7, C8orf88, C9orf152, CA11, CA12, CA14, CA2, CA3, CACFD1, CACHD1, CACNA1D, CACNA1H, CACNA2D1, CACNG4, CALD1, CALM1, CALML3, CALR, CAMK1D, CAMK2B, CAMK2G, CAMKK2, CAMSAP3, CAND2, CANT1, CAP2, CAPG, CAPN6, CAPNS2, CARTPT, CASQ1, CASQ2, CAV1, CAV2, CAVIN1, CAVIN2, CAVIN3, CBLC, CBR3, CBX4, CBX7, CBX8, CCBE1, CCDC136, CCDC154, CCDC159, CCDC3, CCDC69, CCDC78, CCDC8, CCDC80, CCDC85B, CCK, CCL18, CCL21, CCN5, CCNA2, CCNB1, CCNB2, CCND2, CCNL2, CCSER2, CD177, CD200, CD248, CD320, CD38, CD40, CD55, CD59, CD82, CDC20, CDC42EP3, CDC42EP4, CDC42EP5, CDCA5, CDCA8, CDH3, CDIN1, CDIP1, CDK18, CDK19, CDK5RAP3, CDKN1C, CDO1, CEACAM6, CELF2, CELSR2, CEND1, CENPM, CENPN, CENPU, CENPX, CERK, CERS4, CES1, CFAP90, CFD, CFH, CFL2, CGREF1, CHDH, CHGB, CHI3L1, CHIT1, CHMP4C, CHN1, CHP2, CHRDL1, CHRNA2, CHST11, CHST15, CHST2, CHST3, CHTF18, CIB2, CITED1, CITED4, CKM, CKMT2, CLCA2, CLCA4, CLDN1, CLDN2, CLDN3, CLDN7, CLDN8, CLEC3B, CLGN, CLIC3, CLIC4, CLIC6, CLIP2, CLIP3, CLIP4, CLMB, CLSTN2, CLU, CMTM4, CNN1, CNN2, CNRIP1, CNTFR, CNTN1, CNTNAP2, COCH, COL10A1, COL14A1, COL17A1, COL23A1, COL2A1, COL4A6, COL6A1, COL6A3, COL9A2, COLEC12, COMP, COPZ2, CORO1B, CORO1C, CORO2A, COX7A1, COXFA4L3, CPA6, CPAMD8, CPED1, CPLX1, CPNE4, CPNE6, CPNE7, CPQ, CPXM1, CRABP1, CRABP2, CRACR2B, CRAT, CREB3L1, CREB3L4, CRISP1, CRISPLD2, CRTAC1, CRYAB, CRYZ, CSKMT, CSPG4, CSRP1, CSRP2, CST2, CST4, CSTA, CTF1, CTHRC1, CTNND2, CTSB, CTTNBP2, CTU1, CX3CL1, CXCL10, CXCL11, CXCL12, CXCL13, CXCL14, CXCL17, CXCL6, CXCL9, CXCR2, CYB561A3, CYBA, CYBC1, CYBRD1, CYP27A1, CYP2J2, CYP3A5, CYP4B1, CYP4F22, CYP4F8, CYSRT1, CYTH3, CYTL1, D2HGDH, DAAM2, DAB1, DAB2IP, DACT3, DAPK1, DAPL1, DBNDD1, DBNDD2, DCN, DCXR, DDIT4, DDO, DDR2, DECR2, DEFB1, DEFB131A, DEFB132, DENND2B, DES, DGKD, DGLUCY, DHCR24, DIPK1B, DIXDC1, DKK1, DKK3, DLK2, DLX1, DLX2, DMD, DMKN, DMPK, DNAAF9, DNAH5, DNAH8, DNAJB4, DNAJB5, DNAJC12, DNAJC15, DNASE2B, DNPH1, DOK4, DOP1B, DPT, DPYD, DPYS, DPYSL2, DPYSL3, DSC2, DSC3, DST, DSTN, DTNA, DUOX1, DUOX2, DUOXA1, DUS1L, DUSP1, DUSP2, DUSP3, DUSP4, DUSP5, DVL1, DYNC1I1, DZIP1, ECI2, ECRG4, EDDM3A, EDIL3, EDN3, EDNRA, EDNRB, EDRF1, EEF1A2, EEF2, EFEMP1, EFEMP2, EFHD1, EFNA5, EFNB1, EFS, EGR1, EHD2, EHF, EID3, EIF2AK1, EIF3B, EIF4EBP1, ELAPOR1, ELF1, ELF4, ELFN2, ELOVL2, ELOVL7, EMB, EME2, EMILIN1, EMILIN3, EMP3, EMX2, ENO2, ENTPD3, ENTPD5, ENTPD6, ENTR1, EOGT, EPAS1, EPB41L2, EPB41L3, EPCAM, EPHA10, EPHA2, EPHA3, EPHB1, EPHB3, EPOP, EPS8, ERBB3, ERG, ERGIC1, ERN2, ERVH48-1, ESRP1, ESRP2, ETNK2, ETS2, ETV5, EVA1C, EVX2, EXOSC4, EXOSC5, EYA1, EYA4, EZH2, F10, F12, F5, FAAH, FAAP100, FABP3, FABP5, FADS1, FADS2, FAM107A, FAM110C, FAM111A, FAM117B, FAM124A, FAM13B, FAM162B, FAM167A, FAM174B, FAM174C, FAM221A, FAM222A, FAM240C, FAM3D, FASN, FAT2, FAXDC2, FBLIM1, FBLN1, FBP1, FBXL22, FBXL6, FBXL7, FBXL8, FBXO17, FBXO2, FBXO27, FBXO30, FBXO32, FBXW9, FCER1A, FCGBP, FERMT1, FERMT2, FEV, FEZ1, FFAR2, FGF10, FGF2, FGF7, FGFBP1, FGFR1, FGFR2, FGFRL1, FGL2, FHL1, FHL2, FHOD3, FILIP1, FILIP1L, FLNA, FLNC, FLRT3, FN1, FNDC10, FOLH1, FOLR1, FOS, FOSB, FOXA1, FOXD1, FOXF1, FOXF2, FOXI1, FOXM1, FOXO1, FOXQ1, FOXRED2, FRMD3, FRMD6, FST, FUT2, FUT3, FXYD6, FZD1, FZD7, FZD8, G0S2, GABRB3, GABRP, GADD45A, GADD45G, GAL, GALNT3, GALNT7, GAS1, GAS6, GATA3, GATA5, GATM, GBP1, GBP2, GCNT1, GCNT4, GDF15, GDPD1, GEM, GFUS, GGCT, GGT6, GJA1, GJB1, GJB3, GJB5, GJC1, GLI3, GLIS1, GLIS2, GLIS3, GLYATL1, GMDS, GNAI2, GNAL, GNAO1, GNAZ, GNB2, GNG11, GNG12, GNG13, GNL3, GNPNAT1, GOLM1, GPD1L, GPM6A, GPM6B, GPR15LG, GPR160, GPR161, GPR37, GPR87, GPRASP1, GPRC5B, GPX2, GPX3, GPX7, GPX8, GRAMD1A, GRIN3A, GRK2, GRXCR1, GSC, GSN, GSTA1, GSTM1, GSTM2, GSTM3, GSTM4, GSTM5, GSTP1, GTF3C6, GUCY1A1, GYPC, H1-0, H1-2, H1-4, H2AC17, H2AC25, H2AC7, H2AC8, H2AJ, H2AX, H2BC12, H2BC21, H2BC26, H2BC4, H2BC5, H2BC7, H2BC8, H3C10, H3C4, H3C6, H4C4, H4C5, H4C8, H4C9, HAAO, HACD1, HAGHL, HBA2, HBB, HCAR2, HEBP2, HEPH, HES4, HES6, HEXD, HFE, HGH1, HID1, HIF3A, HJURP, HK2, HLA-DMB, HLF, HMG20B, HMGB3, HMGN4, HOMER2, HOXB13, HOXB2, HOXB3, HOXB6, HOXB7, HOXB8, HOXC4, HOXC6, HOXD10, HOXD11, HOXD13, HPN, HSD11B1, HSD17B13, HSD3B7, HSF4, HSH2D, HSPA4L, HSPA6, HSPB1, HSPB3, HSPB6, HSPB7, HSPB8, HSPD1, HSPE1, HSPG2, ICA1, ID1, ID2, ID3, ID4, IDUA, IER3, IER5, IFI16, IFI27L2, IFI6, IGF2, IGFBP2, IGFBP4, IGFBP6, IGSF1, IGSF8, IL17RE, IL33, IL6ST, ILK, IMPDH2, INAVA, INKA1, INMT, INPP1, INPP5D, INSIG1, INSM1, INSYN1, IP6K3, IQANK1, IRAG1, IRF7, IRX2, IRX4, ISG15, ISL1, ISYNA1, ITGA1, ITGA2, ITGA3, ITGA5, ITGA7, ITGA8, ITGA9, ITGB1, ITGB1BP2, ITGB3, ITGB4, ITGB6, ITGB8, ITIH5, ITM2A, ITM2B, ITPR1, JAM3, JAZF1, JCAD, JPH2, JPH4, JPT2, KANK1, KANK2, KAT2A, KATNAL1, KCNAB1, KCNC2, KCNE3, KCNG3, KCNH2, KCNJ15, KCNJ16, KCNJ3, KCNJ5, KCNJ8, KCNK3, KCNMA1, KCNMB1, KCNN2, KCNQ1, KCNS1, KCNS3, KCTD14, KCTD17, KCTD9, KDR, KIAA1210, KIFC1, KIFC2, KIRREL1, KIT, KITLG, KLF10, KLF16, KLF5, KLHL13, KLHL14, KLHL17, KLHL5, KLK1, KLK12, KLK14, KLK15, KLK2, KLK3, KLK4, KPNA3, KRT13, KRT14, KRT15, KRT16, KRT17, KRT18, KRT19, KRT23, KRT4, KRT5, KRT7, KRT8, LAMA3, LAMA4, LAMB3, LAPTM4A, LAPTM4B, LARGE1, LAYN, LCN2, LDAH, LDB3, LDHB, LDLRAD3, LENG9, LFNG, LGALS1, LGALS3, LGALS3BP, LGR6, LIMS2, LIX1, LMNB1, LMO3, LMO4, LMOD1, LPAR1, LPCAT1, LPCAT2, LPL, LPP, LRATD1, LRATD2, LRCH2, LRFN1, LRIG1, LRP4, LRRC17, LRRC26, LRRC45, LRRC56, LRRN1, LRRN3, LSAMP, LSM7, LSR, LTF, LURAP1, LUZP2, LY6D, LY6G6D, LYNX1, LYPD6B, LYPLA1, LYVE1, MACIR, MACROD1, MAL, MAL2, MAMDC2, MAML2, MAMLD1, MANEAL, MAOB, MAP1A, MAP1B, MAP3K20, MAPK8IP2, MARCKSL1, MARVELD1, MASP1, MAT2B, MATK, MATN2, MAZ, MBNL2, MBOAT2, MCAM, MCC, MCCC2, MCF2, MCOLN2, MCRIP2, MDFIC, ME1, MECOM, MED21, MEF2A, MEIS1, MEIS2, MESP1, MET, METTL24, METTL26, MEX3A, MEX3D, MFSD12, MFSD2A, MGAT4B, MICAL2, MICALL1, MICALL2, MIPEP, MKI67, MLC1, MLPH, MME, MMP10, MMP14, MMP2, MMP26, MMP9, MOGS, MON1B, MPC2, MPP2, MPST, MPZ, MPZL2, MR1, MRAP2, MRGPRF, MRPL12, MRPL17, MRPL41, MS4A8, MSI1, MSLN, MSMO1, MSN, MSRB3, MTARC1, MTHFD2, MTURN, MUC15, MUC4, MUC6, MXRA5, MXRA7, MYADM, MYBL2, MYBPC1, MYC, MYDGF, MYH11, MYH7, MYL1, MYL2, MYL5, MYL9, MYLK, MYO6, MYOCD, MYOF, MYOM1, MYORG, MYOZ1, MYRIP, MYZAP, MZB1, MZT2B, NAAA, NAALADL2, NACC2, NANS, NAV2, NCALD, NCAM1, NCCRP1, NCLN, NCS1, NDN, NDNF, NDP, NDRG2, NDRG4, NDUFV2, NECAB1, NECAB3, NECTIN2, NEDD4L, NEFH, NEFL, NEIL1, NEK5, NEK7, NELL2, NES, NETO2, NEURL1B, NEURL3, NEXN, NFE2L2, NFE2L3, NFKB2, NGFR, NHERF2, NICOL1, NID1, NKAIN1, NKX2-3, NKX3-1, NLGN3, NME1, NME2, NME3, NMRAL1, NNMT, NNT, NOP16, NOTCH1, NOXA1, NPDC1, NPM3, NPPC, NPR2, NPTN, NPY, NR2F6, NR3C1, NR4A3, NRG2, NRK, NRP2, NRSN2, NRXN3, NSG1, NSMCE1, NT5E, NTF4, NTN1, NTN4, NUDT10, NUDT19, NUDT8, NUP210, NUPR2, NUSAP1, NWD1, NXPE4, NYNRIN, OAS2, OAT, ODC1, OGFRL1, OGN, OGT, OLFM2, OLFM4, OLFML1, OLFML2A, OLFML3, OPTN, OR51C1, OR51E1, OR51E2, OSR2, OTX1, OXLD1, OXR1, P2RX1, P2RX2, P2RY11, P3H2, P3H3, P4HB, PABPC1L, PABPC1L2B, PADI3, PAEP, PAFAH1B3, PAGE4, PAICS, PAK3, PALLD, PALM3, PAOX, PAQR6, PAQR7, PAQR8, PARM1, PARP3, PARVA, PATE1, PATE2, PATE4, PBX1, PCDH10, PCDH18, PCDH7, PCDHB2, PCED1A, PCP4, PCP4L1, PCSK6, PDCD2L, PDE2A, PDE3B, PDE4A, PDE4D, PDE5A, PDE7B, PDE9A, PDGFC, PDGFD, PDIA2, PDIA3, PDIA4, PDIA5, PDK2, PDK4, PDLIM1, PDLIM3, PDLIM4, PDLIM5, PDLIM7, PDPN, PDZRN4, PEAK1, PEG10, PENK, PER1, PET100, PEX10, PEX6, PFKFB3, PGAP4, PGCKA1, PGF, PGLS, PGM5, PGR, PGRMC1, PHF12, PHGR1, PHLDA1, PHLDA3, PHLDB3, PHYHD1, PHYHIP, PHYHIPL, PI16, PIK3C2G, PIK3R1, PIP, PIP5K1B, PITPNM3, PITX1, PJA1, PJA2, PKIB, PKN1, PKP3, PLA1A, PLA2G2A, PLA2G4A, PLA2G4D, PLA2G7, PLAAT5, PLAC9, PLAU, PLBD1, PLCD1, PLCD3, PLCL1, PLEKHA2, PLEKHB1, PLEKHG3, PLEKHH1, PLEKHJ1, PLEKHS1, PLIN4, PLLP, PLN, PLP1, PLP2, PLPP1, PLPP3, PLPP7, PLPPR2, PLS3, PLSCR4, PLXNB3, PMEPA1, PMP22, PNCK, PNKP, PNMA1, PNMA8A, PNMT, PNPLA7, PODN, PODXL2, POF1B, POGLUT3, POLB, POLD2, POLR2H, POPDC1, POPDC2, POU2AF3, POU3F3, PPARGC1A, PPIB, PPIC, PPM1E, PPM1H, PPP1R12A, PPP1R12B, PPP1R14A, PPP1R14B, PPP1R1A, PPP1R35, PPP1R3C, PPP3CA, PRAC1, PRAC2, PRDM8, PRDX4, PRELP, PRICKLE2, PRIMA1, PRKCA, PRKCB, PRKG1, PRKG2, PRNP, PROK1, PROM1, PRR15L, PRR16, PRR22, PRR36, PRR7, PRRG4, PRRX1, PRSS16, PRSS8, PRTFDC1, PRUNE2, PSAT1, PSCA, PSIP1, PTGDS, PTGER2, PTGES, PTGIS, PTGS1, PTGS2, PTK6, PTN, PTP4A3, PTPN14, PTPRN2, PTPRU, PTRHD1, PTTG1, PWWP2B, PXDN, PYCARD, PYCR1, PYCR3, PYGL, PYGM, QPCTL, QPRT, QSOX1, QSOX2, QTRT1, RAB11FIP2, RAB17, RAB23, RAB24, RAB26, RAB31, RAB34, RAB38, RAB3B, RAB3D, RAB7B, RAB9B, RABEP2, RAC3, RACK1, RAI2, RALGAPA2, RAMP1, RAP1GAP, RAP1GAP2, RAPGEFL1, RARB, RARG, RARRES1, RARRES2, RASD2, RASL10B, RASL11A, RASL11B, RASL12, RASSF5, RASSF7, RBBP8, RBFOX3, RBM38, RBMS1, RBMS3, RBP1, RBP4, RBPMS, RBPMS2, RCAN2, RCBTB2, RCC1, REEP1, REPIN1, REPS2, RERG, REXO2, RGL1, RGL2, RGN, RGS10, RGS11, RGS2, RGS7BP, RGS9, RHEX, RHOB, RHOBTB2, RHPN1, RHPN2, RIMS3, RIPK2, RNASE1, RND2, RND3, RNF112, RNF128, RNF157, RNF180, RNF208, ROBO1, ROR2, RPE65, RPL12, RPL13A, RPL14, RPL18A, RPL22L1, RPL28, RPL29, RPL36, RPL36A, RPL37, RPL37A, RPL38, RPL39, RPL7A, RPLP0, RPRM, RPS15, RPS19, RPS2, RPS21, RPS24, RPS26, RPS28, RPS29, RPS4Y1, RPS6KA4, RRAS, RRM2, RRP1, RRP12, RRP9, RRS1, RSPH1, RSPO2, RSPO3, RSRP1, RTL5, RTN1, RTN4RL2, RUSC2, RUVBL1, S100A14, S100A16, S100A2, S100A4, S100A6, S100A8, S100A9, S100B, S1PR3, SAC3D1, SACK1B, SACK1H, SAMD10, SAMD11, SAMD12, SAMD5, SAPCD2, SAT1, SBK1, SBSPON, SCAND1, SCARA3, SCARA5, SCARB1, SCD5, SCGB1A1, SCGB2A1, SCGB3A1, SCN7A, SCNN1A, SCNN1G, SCPEP1, SCRG1, SCRIB, SCRN1, SCUBE2, SDC1, SDC2, SDK1, SEC16A, SEC23A, SEC61G, SEL1L3, SELE, SELENOM, SELENOP, SEMA3B, SEMA3C, SEMA3D, SEMA5A, SEMA6D, SEMG1, SEMG2, SEPTIN10, SEPTIN5, SERGEF, SERINC5, SERP2, SERPINA11, SERPINA5, SERPINB1, SERPINB11, SERPINB5, SERPINF1, SERPINF2, SERPING1, SERTM2, SEZ6L2, SFRP4, SFRP5, SFTPA2, SFXN3, SFXN4, SGCA, SGCB, SGCE, SGCG, SGK1, SGSM3, SH3BGR, SH3BGRL, SH3PXD2A, SH3PXD2B, SH3RF1, SHC2, SHISAL1, SHMT2, SIM2, SIX1, SIX2, SLC12A4, SLC12A8, SLC13A2, SLC13A3, SLC14A1, SLC15A2, SLC16A2, SLC16A4, SLC16A5, SLC18A2, SLC19A1, SLC22A17, SLC22A23, SLC22A3, SLC24A3, SLC25A10, SLC25A22, SLC25A27, SLC25A29, SLC25A33, SLC25A37, SLC25A39, SLC25A42, SLC25A45, SLC25A6, SLC26A3, SLC26A6, SLC27A2, SLC27A4, SLC2A4, SLC2A5, SLC2A9, SLC33A2, SLC34A2, SLC37A1, SLC38A11, SLC39A2, SLC40A1, SLC43A1, SLC44A4, SLC45A2, SLC45A3, SLC47A1, SLC4A11, SLC4A4, SLC51B, SLC5A8, SLC6A11, SLC75A1, SLC7A11, SLC7A4, SLC7A5, SLC8A1, SLCO2A1, SLCO3A1, SLIRP, SLIT1, SLIT3, SLITRK6, SLMAP, SLPI, SMARCD3, SMCO4, SMIM10, SMIM10L2B, SMIM22, SMIM31, SMIM32, SMKR1, SMOC1, SMPD2, SMPDL3B, SMR3B, SMS, SMTN, SNAI2, SNAP25, SNCG, SNPH, SNRNP70, SNX7, SOCS3, SORBS1, SOSTDC1, SOWAHA, SOX12, SOX14, SOX15, SOX2, SOX4, SOX7, SP5, SP6, SPARCL1, SPART, SPATA18, SPATA6, SPDEF, SPEG, SPINK1, SPINK13, SPINK2, SPOCK1, SPOCK3, SPON1, SPON2, SPP1, SPRED1, SPRY1, SPRY2, SPTBN1, SPTBN2, SRARP, SRD5A2, SRM, SRMS, SRPX, SS18L2, SSPN, SSTR1, ST14, ST3GAL1, ST6GALNAC2, ST6GALNAC4, STAC, STAC2, STAP2, STARD4, STARD8, STEAP1, STEAP2, STEAP3, STEAP4, STING1, STK26, STK32C, STOM, STX19, SULF2, SV2B, SVIL, SYCE1L, SYDE1, SYNC, SYNE4, SYNGR2, SYNM, SYNPO, SYNPO2, SYT11, SYT7, TACC1, TACR2, TAF1D, TAGLN, TARBP1, TBC1D1, TBC1D2, TBC1D4, TBL1X, TBX1, TBX4, TBX5, TCEA3, TCEAL2, TCEAL7, TCF21, TCF7L1, TCN2, TDRD1, TEAD1, TECPR1, TEF, TELO2, TENT5A, TENT5B, TES, TFCP2L1, TFF3, TFPT, TG, TGFB1I1, TGFB2, TGFB3, TGFBR2, TGFBR3, TGM1, TGM3, TGM4, THBS4, THSD4, TIMM13, TIMP2, TIMP3, TIMP4, TINAGL1, TIPARP, TK1, TLCD1, TLE2, TLN1, TLR2, TLR3, TM7SF2, TMC5, TMEFF2, TMEM100, TMEM114, TMEM120B, TMEM125, TMEM132A, TMEM132C, TMEM150C, TMEM158, TMEM161A, TMEM178A, TMEM184A, TMEM200B, TMEM238, TMEM238L, TMEM252, TMEM268, TMEM35A, TMEM37, TMEM40, TMEM45B, TMEM47, TMEM51, TMEM52, TMLHE, TMOD1, TMPRSS2, TMSB10, TMSB15A, TMT1A, TMTC4, TNC, TNK2, TNNC1, TNS1, TNS4, TOP2A, TOP6BL, TOR1AIP1, TOR2A, TOX3, TP53I11, TP53INP1, TP63, TPD52, TPM1, TPM2, TPRN, TPX2, TRABD, TRAF3IP2, TRAF4, TRERF1, TRIB1, TRIB3, TRIM2, TRIM22, TRIM29, TRIM36, TRIM68, TRIP6, TRNP1, TRO, TRPC1, TRPC4, TRPM2, TRPM4, TRPM8, TRPV6, TSC22D3, TSHZ3, TSLP, TSPAN1, TSPAN13, TSPAN18, TSPAN2, TSPAN7, TTC28, TTC38, TTC6, TTLL12, TTYH3, TUBA1A, TUBA4A, TUBB2A, TUBB6, TUT7, TWIST1, TWIST2, TWNK, TWSG1, TXN, TXNIP, TXNRD2, UAP1, UBE2C, UBE2QL1, UBE2S, UBXN10, UCHL1, UCK2, UCN, UFSP1, UGT2B4, ULK3, UNC5A, UNC5B, UPK1A, UQCC3, UST, VAMP5, VANGL2, VARS1, VASN, VAV2, VAV3, VCL, VGLL1, VILL, VIT, VPS37C, VSIG2, VSIR, VSNL1, VSTM2L, VSTM4, VTCN1, VWA5A, WFDC1, WFDC12, WFDC2, WIF1, WNT2, WSCD2, WWC1, WWC3, WWTR1, XPO6, YAP1, YBEY, YJEFN3, ZBTB10, ZBTB38, ZBTB42, ZBTB47, ZBTB7C, ZCCHC24, ZDHHC9, ZEB1, ZFAND5, ZFP36L1, ZFP36L2, ZIC2, ZMYND19, ZNF154, ZNF185, ZNF219, ZNF30, ZNF350, ZNF467, ZNF511, ZNF516, ZNF524, ZNF577, ZNF581, ZNF655, ZNF692, ZNF697, ZNF750, ZNF853, ZP3, ZWINT
Column: aging-16-205599-s004.xlsx-deg_res-Supplementary_Table_3_TCGA__PRAD_queue_Tumor__VS__Differential_expression_analysis_of_Normal_and_differential_analysis_of_OS_gene_set_ssGSEA_enrichment

Genes (88): ACOX2, AIFM2, ALAD, ANKZF1, ANXA1, APOD, APOE, AXL, BCL2, BMP7, CA3, CAMKK2, CBX8, CCNA2, CD38, CRYAB, CYBA, DAPK1, DHCR24, DUOX1, DUOX2, DUSP1, EEF2, EPAS1, ETV5, EZH2, FOS, FOXO1, GNAO1, GPR37, GPX2, GPX3, GPX7, GPX8, GSTA1, GSTM2, GSTP1, HBA2, HBB, HSPB1, KCNC2, MET, MMP14, MMP2, MMP9, MSRB3, NEIL1, NFE2L2, NME2, NNT, NR4A3, OXR1, P4HB, PAGE4, PDGFD, PDK2, PDLIM1, PENK, PNKP, PPARGC1A, PRDX4, PRNP, PSIP1, PTGES, PTGS1, PTGS2, PXDN, PYCR1, RACK1, RBPMS, RHOB, RNF112, S100A9, SCARA3, SCGB1A1, SDC1, SELENOP, SLC7A11, SLC8A1, STK26, TMEM161A, TP53INP1, TPM1, TRPM2, TXN, TXNIP, TXNRD2, UCN
Column: aging-16-205599-s004.xlsx-OS_degs_res-gene

Genes (81): ABO, ACAA2, ACSF2, ACSM1, ACSS1, AHR, AKR1B1, ALDH1A1, ALDH2, ALDOC, AOC1, AOC3, B3GALT2, B3GALT6, B3GAT1, B3GAT3, B3GNT3, BGN, CALM1, CBR3, CES1, CHST11, CHST15, CHST2, CHST3, CSPG4, CYP27A1, CYP2J2, CYP3A5, CYP4B1, CYP4F22, CYP4F8, D2HGDH, DCN, DCXR, ENO2, FBP1, FUT2, FUT3, GGCT, GGT6, GLYATL1, GSTA1, GSTM1, GSTM2, GSTM3, GSTM4, GSTM5, GSTP1, HK2, HSPG2, IDUA, LDHB, LYVE1, MAOB, MAT2B, ME1, MPC2, NNMT, NNT, NUP210, OGN, PAOX, PDK2, PDK4, PFKFB3, PGLS, PODXL2, PPP1R3C, PRELP, PTGIS, PTGS1, PYGL, PYGM, SDC1, SDC2, SLC25A10, SLC37A1, ST3GAL1, UGT2B4, UST
Column: aging-16-205599-s004.xlsx-Metabolic_degs_res-gene

Genes (63): ABO, ACAA2, ACSF2, AHR, AKR1B1, ALDH1A1, ALDH2, AOC1, AOC3, B3GALT2, B3GALT6, B3GAT3, B3GNT3, BGN, CALM1, CES1, CHST11, CHST15, CHST2, CHST3, CSPG4, CYP27A1, CYP2J2, CYP3A5, CYP4B1, CYP4F22, D2HGDH, DCN, DCXR, ENO2, FUT2, FUT3, GGCT, GGT6, GSTM3, GSTM4, GSTM5, HSPG2, IDUA, LDHB, LYVE1, MAOB, MAT2B, ME1, MPC2, NNMT, NUP210, OGN, PAOX, PDK4, PFKFB3, PGLS, PODXL2, PPP1R3C, PRELP, PTGIS, PYGL, PYGM, SDC2, SLC25A10, SLC37A1, ST3GAL1, UST
Column: aging-16-205599-s005.xlsx-corr_gene-Supplementary_Table_4_Identification_of_oxidative_stress_metabolic_subtypes_and_analysis_of_differential_expression_between_subtypes

Paper: PMC10968713 (part 2 of 3)
